Paper: PMC12124524
Gene lists read by software from the paper's tables and supplementary files (Rummagene). Names were converted to human gene symbols, whatever the organism studied; row order is not kept.

Column: pone.0323953.s014.xlsx-Atorvastatin-Unnamed_12; pone.0323953.s014.xlsx-Atorvastatin-Unnamed_13
Genes (106): ALB, ANLN, ANP32A, APLP2, APOE, APP, ATL3, ATP5MG, ATP6V0A2, BCS1L, BRAT1, C1orf35, CBLB, CCN1, CCN2, CERT1, COQ6, CWC15, CWF19L1, CYB5B, DRG1, EDIL3, EIF3G, EIF3J, ELMO2, ETF1, EXOSC6, FEM1B, FGFBP3, FSTL1, FUNDC2, GFUS, GGT7, GMPPB, GNG5, GTF2F1, H1-6, HAT1, HERC4, HMGCR, HMGCS1, HSD17B7, IQGAP2, IRF2BPL, ITM2C, KIRREL1, LDLR, MCMBP, MPZL1, MRPS18C, MRPS22, MVD, NAA50, NAE1, NEO1, OARD1, ORC6, PAPSS1, PCDHA12, PCSK9, PDSS2, PGM2, PLEKHG3, PPP4R3A, PPT1, PRXL2A, PSMB3, PSMB7, PTP4A1, PXDN, RAB12, RAB2B, RAB38, RAB3D, RAB43, RCN1, RDX, RHEB, RNF130, RTKN, SART3, SBNO1, SC5D, SELENOS, SERBP1, SKA3, SLC20A1, SLC29A2, SLC38A2, SLC44A2, SLC4A11, SNX6, SPINT2, STOM, SV2A, TBC1D23, TM7SF2, TMEM97, TSSC4, UBA2, UBE2C, UBR5, XPNPEP3, YBX1, YJU2, ZWILCH

Column: pone.0323953.s014.xlsx-Simvastatin-Unnamed_12; pone.0323953.s014.xlsx-Simvastatin-Unnamed_13
Genes (84): ADPRS, AIF1L, ALDH9A1, ATRN, C19orf25, CEP170, CFL2, CHLSN, COX4I1, CUX1, CYP51A1, DAD1, EIF3G, ESCO2, FGFBP3, GABARAPL2, GAR1, GGCX, GLMP, GNPDA1, GPR180, GTPBP8, H2AC21, H3-7, HMGCR, HMGCS1, HMGN1, HNRNPA0, HNRNPAB, HNRNPLL, HOOK1, HSDL1, KIFC1, KPNA4, LDLR, MAL2, MECR, MED20, MRPS26, MVD, MYL1, NACA, NFYC, NPEPPS, OSGEPL1, PCSK9, PDP2, PDSS2, PHF5A, PPDPF, PPIL2, PSMC1, PSMD3, PYCARD, RALGAPB, RPL10L, RPL17, RPS20, RPS21, RUSF1, SCARB1, SDF4, SLC29A2, SMARCAD1, SMARCB1, SRRM1, SRSF9, STRIP1, STX18, SUV39H1, SWAP70, TCTN3, TFAP4, TKFC, TM7SF2, TMEM131L, TMEM245, TMEM258, TUBB2A, UBE2I, UBL5, YY1, ZMAT2, ZNF787
